Paper: PMC6305568
Source: Rummagene, which extracts columns of genes from supplementary tables. Genes are given as human symbols even where the study used another organism, and not in the table's order.

Column: 13073_2018_607_MOESM3_ESM.xlsx-115_variants_manually_reviewed-gene
Caption: the InterVar-determined cancer gene VUS (n = 297) or “no classification” variants (n = 46**3**)  Table S2. InterVar classification of ACMG SF v2.0 cancer genes after expert review. (XLSX 30 kb)
Genes (24): APC, BMPR1A, BRCA1, BRCA2, MEN1, MLH1, MSH2, MSH6, MUTYH, NF2, PMS2, PTEN, RB1, RET, SDHB, SDHC, SDHD, SMAD4, STK11, TP53, TSC1, TSC2, VHL, WT1

Column: 13073_2018_607_MOESM3_ESM.xlsx-reviewed_by_secondary_reviewers-gene
Caption: the InterVar-determined cancer gene VUS (n = 297) or “no classification” variants (n = 46**3**)  Table S2. InterVar classification of ACMG SF v2.0 cancer genes after expert review. (XLSX 30 kb)
Genes (12): BRCA1, BRCA2, MLH1, MSH2, MUTYH, NF2, PMS2, RET, SDHC, SMAD4, TP53, TSC2
